Gene lists read by software from the paper's tables and supplementary files (Rummagene). Names were converted to human gene symbols, whatever the organism studied; row order is not kept.

Genes (79): DLX2 GCM2 CEBPD RFX3 MEIS2 TEAD4 ONECUT2 CEBPB ETV1 HOXC10 CLOCK E2F1 PAX9 PAX1 HOXB2 SOX15 RFX1 GCM1 POU2F1 GRIN2B MYBL1 GATA3 TBX3 SOX6 ELF1 DLX3 TBX21 SPDEF PITX1 NHLH1 DRGX SPIB HES7 FOXJ3 TCF3 MAX CUX1 ESRRB FOXJ2 ELK1 EVX1 FOXI1 BHLHA15 MGA TFAP4 HOXA1 TEF ATF4 ETV7 ETV5 CREB3L1 BMAL1 E2F3 ETV4 FOXO1 FIGLA CEBPG PAX5 ELK3 HOXA13 ALX4 HOXA3 HOXD12 GSC2 ERG SOX2 EOMES SREBF2 FLI1 HOXA10 ETV2 FOXO6 ERF PBX4 RFX5 HOXB13 HOXA2 TFAP2C MEIS1
Column: 41467_2019_13888_MOESM7_ESM.xlsx-enrichments_tf_and_tf_family-Description
Caption: TF families and TFs were enriched in other clusters (Supplementary Fig. 10b; Supplementary Data **4**)  Supplementary Data 4

Genes (14): EHF ETV1 ETV4 GABPA ELK1 SPIB SPI1 ELF5 ETV6 ERG ETS1 FLI1 ELF1 ELK4
Column: 41467_2019_13888_MOESM9_ESM.xlsx-data-Description
Caption: regions, we found both ω-none and ω enriched among the co-occupied regions of the 12**6**  Supplementary Data 6

Genes (141): TCF7 MAFB CEBPD FOXK1 ELK1 BHLHE22 TWIST1 CHD4 MYC LEF1 ELK4 HOXB7 LHX2 PBX2 SOX9 SPI1 BMAL1 HOXA9 HMGN3 ONECUT1 NFE2L1 CEBPG SOX13 ELF1 SATB1 PBX3 MAX CUX1 MEIS2 NCOA3 TEAD2 POU2F1 MEF2B UBTF FOXA1 NANOG BACH2 TAL1 SOX11 OTX2 FOXA2 ERG HHEX MAFK NFE2L2 CEBPA MYCN ATF3 CREM MEIS1 FOS SOX6 FOXK2 ADNP NSD2 SIX2 FOXP2 SRF FOXO1 CREB1 PDX1 ZHX1 SSRP1 TFAP4 MXI1 USF1 NFE2 HBP1 POU2F2 ATF1 ETV6 NEUROD1 BACH1 SOX2 ZHX2 HNF1B FOXP1 EHF SPIB FOSL2 HOXC11 ARNT PAX6 JUNB USF2 MAFF ATF4 TCF12 MITF MEF2C HES1 JUN TEAD1 CDX2 TCF7L2 HOXB13 CREB3L1 ATF7 MAF SOX10 MNT ETV4 SIX5 FOXM1 POU4F2 MYOD1 GABPA ETV1 NCOA2 LYL1 JUND FOXJ2 MEF2A BHLHE40 HMBOX1 TCF4 ASCL1 PKNOX1 MAFG ELF3 FLI1 CLOCK SREBF2 ETS1 AHR CEBPB XBP1 NCOA1 DUX4 ELF5 BATF ZEB2 TEAD4 SREBF1 ATF2 ZEB1 CREB3 TCF3 TGIF2 HIF1A EPAS1
Column: 41467_2019_13888_MOESM10_ESM.xlsx-remap_tf_pairs_tested-tf_remap_1
Caption: probabilities and both TFs as members of the ontology (Supplementary Fig. 5b; Supplementary Data **7**)  Supplementary Data 7

Genes (169): FOXP1 USF2 BHLHE40 GATA3 FOXO1 NANOG TCF4 POU4F2 TGIF2 FOXA1 MXI1 NCOR2 FLI1 ELF1 CLOCK ATF4 FOS ATF7 TCF3 ERG SIX5 XBP1 NEUROD1 HNF1B SOX11 MYB CEBPA HHEX ZHX1 GABPA NFE2 SPIB NCOR1 NCOA1 RFX1 FOXM1 DUX4 LHX2 NFE2L2 OTX2 FOXK1 CREB1 SOX2 ETV1 NFE2L1 ELF5 CEBPB SOX6 PAX6 E2F4 PBX2 MAF TEAD1 ZZZ3 HOXB7 E2F7 FOXA2 SREBF2 GATA2 FOXP2 ATF3 FOSL1 SNAPC4 TAL1 CDX2 E2F1 HOXC11 HES1 NCOA3 TWIST1 POU2F2 SREBF1 ELF3 SOX13 RCOR1 ATF2 CUX1 MTA2 MNT BACH1 SIX2 MAFK EPAS1 MIER1 NCOA2 GATAD1 FOXK2 E2F5 HBP1 BATF GATA1 ARNT TERF1 ZEB1 MAFF FOXJ2 LEF1 TFAP4 ADNP TEAD4 PBX3 EHF HIF1A SATB1 SOX9 JUNB SMARCC1 ETV4 ZHX2 RFX5 MYBL2 ARID2 MITF SSRP1 GATA6 CHD4 MTA1 RFX2 AHR BHLHE22 MAFB JUN CEBPG JUND CREM SOX10 TCF12 E2F6 ZEB2 MEIS2 HMGN3 SPI1 ETS1 MEIS1 GATA4 ELK4 CHD2 POU2F1 ATF1 HOXA9 FOSL2 ONECUT1 USF1 MYCN BACH2 PKNOX1 ELK1 ETV6 UBTF TFDP1 ASCL1 SMARCC2 HOXB13 MTA3 LYL1 CREB3 MYOD1 PDX1 MAFG NSD2 TCF7L2 TEAD2 TERF2 BMAL1 CREB3L1 CEBPD MYC HMBOX1 TCF7
Column: 41467_2019_13888_MOESM10_ESM.xlsx-remap_tf_pairs_tested-tf_remap_2
Caption: probabilities and both TFs as members of the ontology (Supplementary Fig. 5b; Supplementary Data **7**)  Supplementary Data 7

Genes (138): PBX3 SIX2 UBTF ERG SOX13 ASCL1 ONECUT1 TCF3 ETS1 MXI1 ADNP PBX2 TCF4 MYCN ZHX2 LEF1 BHLHE22 FOXP2 HBP1 CDX2 FOSL1 LHX2 FOXK1 MYOD1 MAFF USF2 CREM FOS E2F4 SIX5 AHR CEBPD BMAL1 ATF3 TCF12 BACH1 SOX9 TEAD1 TWIST1 NANOG TCF7L2 FOXA2 ETV6 BATF MAF BACH2 FOXO1 HOXA9 ARID2 CREB3 ZHX1 SSRP1 OTX2 POU2F2 HHEX NCOA1 USF1 FOXJ2 MAFB MNT FOXP1 PKNOX1 ATF7 ELF1 MAX SPIB ARNT POU4F2 FOXK2 GABPA ELF3 TEAD2 ATF4 TFAP4 TFDP1 CUX1 NCOA2 ATF2 MEF2A NEUROD1 ELK4 TGIF2 FOSL2 SOX6 ETV4 JUND HNF1B MEIS1 E2F6 XBP1 CLOCK POU2F1 MYC HOXB13 SOX11 ELF5 ZEB2 E2F7 ETV1 ZEB1 NFE2 MAFG PAX6 CREB3L1 ATF1 SPI1 ELK1 EPAS1 TCF7 JUN PDX1 JUNB HMGN3 DUX4 TEAD4 FLI1 LYL1 MITF FOXA1 CEBPB NCOA3 HIF1A TAL1 NSD2 HMBOX1 NFE2L2 CREB1 SRF BHLHE40 MAFK MEIS2 FOXM1 SREBF1 CEBPA SOX2 SOX10 E2F5 SREBF2
Column: 41467_2019_13888_MOESM10_ESM.xlsx-strong_assoc-Unnamed_9
Caption: probabilities and both TFs as members of the ontology (Supplementary Fig. 5b; Supplementary Data **7**)  Supplementary Data 7

Genes (128): MXI1 CREB1 BACH1 TCF7L2 CEBPD ATF4 HMGN3 SREBF2 NCOR2 TEAD1 ETS1 ZHX1 FOS SMARCC1 PAX6 GATA1 ATF2 FOXK1 ARID2 USF1 SPIB FOXO1 CLOCK HNF1B ATF3 E2F7 HBP1 PBX3 ETV4 E2F5 ZEB1 ERG SSRP1 TFDP1 RCOR1 SMARCC2 PDX1 MTA1 MAF TERF2 CREM MEIS2 RFX1 HMBOX1 HIF1A SPI1 E2F4 ZHX2 FOXA1 MAX NCOR1 BMAL1 RFX2 RFX5 CDX2 ZEB2 MAFK POU4F2 JUN TFAP4 ETV1 ATF1 FOXA2 TCF7 AHR PKNOX1 BATF CREB3L1 BHLHE40 TGIF2 NCOA3 JUND FOXK2 XBP1 E2F1 PBX2 MAFB FOSL2 MYC ETV6 E2F6 MTA3 MNT MYCN JUNB NFE2 CEBPB UBTF ELK4 GATA4 TERF1 HOXA9 ONECUT1 FOXP2 GABPA MTA2 FOXJ2 ELF3 SOX2 HOXB13 POU2F2 MEIS1 ELK1 ASCL1 GATA6 SOX6 ARNT SOX13 CEBPG CHD2 CUX1 FOXP1 NFE2L2 MIER1 NANOG FOXM1 ATF7 SREBF1 TEAD4 POU2F1 MAFF MYBL2 CEBPA FLI1 TCF3 SOX9 ELF1 MYB
Column: 41467_2019_13888_MOESM10_ESM.xlsx-strong_assoc-Unnamed_10
Caption: probabilities and both TFs as members of the ontology (Supplementary Fig. 5b; Supplementary Data **7**)  Supplementary Data 7

Genes (12): ETV1 ERG FLI1 GABPA EHF ELF5 ELF3 SPIB ETS1 ETV6 SPI1 ELF1
Column: 41467_2019_13888_MOESM10_ESM.xlsx-forkhead_ets_strong_assoc-tf1
Caption: probabilities and both TFs as members of the ontology (Supplementary Fig. 5b; Supplementary Data **7**)  Supplementary Data 7

Genes (8): FOXK1 FOXK2 FOXP2 FOXM1 FOXO1 FOXJ2 FOXP1 FOXA2
Column: 41467_2019_13888_MOESM10_ESM.xlsx-forkhead_ets_strong_assoc-tf2
Caption: probabilities and both TFs as members of the ontology (Supplementary Fig. 5b; Supplementary Data **7**)  Supplementary Data 7

Paper: PMC6949242
